Paper: PMC12660993
Source: Rummagene, which extracts columns of genes from supplementary tables. Genes are given as human symbols even where the study used another organism, and not in the table's order.

Column: 41439_2025_332_MOESM2_ESM.xlsx-Table_S2-Unnamed_3
Genes (57): LRRC4B, MTSS2, ACTG1, BAG2, AFG3L2, RPL23, NOVA2, AKAP8L, ACSBG1, HMGN2, RRAGA, SP6, CDK5R1, VENTX, SLMAP, ANTXR2, BRD1, LPGAT1, TRIT1, EP300, FRY, MYORG, ZNF284, SPTY2D1, CLN5, LY6G6D, HOXA2, TSC22D4, NEURL3, AIRE, SLC19A2, TRAF7, DUS1L, ACKR3, HEY2, GORASP2, ZNF503, EBF1, DOCK4, AGRN, MYH7B, UBXN1, RCL1, GPATCH8, YBX1, ABCA13, DNAJC9, AGAP3, PDE6D, FOXK2, FIBIN, POLQ, C6orf62, MCF2L, ATOSA, PSMD6, ARID5B
